Source: Rummagene, which extracts columns of genes from supplementary tables. Genes are given as human symbols even where the study used another organism, and not in the table's order.

Genes (6): FLVCR2, GCG, MPG, PCYT1A, SERPINA1, TSHZ1
Column: pone.0064316.pdf-1-Unnamed_2

Paper: PMC3669379
